Paper: PMC4267306
Source: Rummagene, which extracts columns of genes from supplementary tables. Genes are given as human symbols even where the study used another organism, and not in the table's order.

Column: 64_321-s2.pdf-6-Unnamed_1
Caption: Eight double haploid (DH) lines derived from geographically different inbred lines of B. napus (**Supplemental Table 1**)
Genes (7): C5 C6 C2 C9 C7 C3 C4A
